Paper: PMC7198558
Gene lists read by software from the paper's tables and supplementary files (Rummagene). Names were converted to human gene symbols, whatever the organism studied; row order is not kept.

Column: 41467_2020_15768_MOESM7_ESM.xlsx-Supplementary_Data_4-Unnamed_1
Caption: followed by NRAS, were the most frequently mutated genes (Fig. 3a and Supplementary Data **4**)  Supplementary Data 4
Genes (175): ABL1 AKT1 ALK APC AR ARID1A ARID1B ARID2 ASXL1 ATM ATR ATRX AURKA AXIN1 BAP1 BARD1 BCOR BLM BRAF BRCA1 BRCA2 BRD4 BRIP1 CARD11 CBL CCND2 CCNE1 CD79B CDK12 CDK8 CDKN1B CDKN2A CEBPA CHEK1 CHEK2 CIC CREBBP CRKL CSF1R CTNNB1 CUL3 DAXX DDR2 DICER1 DNMT3A DOT1L EGFR EP300 EPHA3 EPHA5 EPHB1 ERBB2 ERG ERRFI1 ETV1 FANCA FAT1 FBXW7 FGF19 FGFR1 FGFR2 FGFR3 FGFR4 FLCN FLT1 FLT3 FLT4 FOXP1 FUBP1 GATA1 GATA3 GLI1 GNAQ GNAS GSK3B HGF HNF1A IDH1 IGF1R IKBKE IKZF1 IL7R INHBA INPP4B IRF4 IRS2 JAK1 JAK2 KDM5A KDM5C KDM6A KDR KIT KMT2A KMT2C KMT2D KRAS MAP3K1 MCL1 MDM2 MDM4 MED12 MET MITF MLH1 MRE11 MSH6 MTOR MUTYH MYCL MYCN NF1 NF2 NFKBIA NKX2-1 NOTCH1 NOTCH2 NOTCH3 NRAS NSD1 NTRK1 NTRK2 NUP93 PALB2 PBRM1 PDGFRA PDGFRB PIK3CA PIK3CB PIK3R1 PIK3R2 PLCG2 PMS2 POLE PPP2R1A PREX2 PRKAR1A PRKN PTCH1 PTEN PTPN11 RAC1 RAD50 RARA RB1 RBM10 RET RICTOR RNF43 ROS1 RPTOR RUNX1 SDHB SDHC SETD2 SMAD2 SMAD3 SMAD4 SMARCA4 SMARCB1 SMO SOCS1 SPEN STAG2 STAT3 SYK TBX3 TET2 TNFAIP3 TNFRSF14 TOP1 TP53 TSC2 TSHR XPO1

Column: 41467_2020_15768_MOESM8_ESM.xlsx-Supplementary_Data_5-Supplementary_Data_5_-_Summary_of_mutations_in_cancer_driver_genes_in_the_full_sample_series
Caption: NRAS, were the most frequently mutated genes (Fig. 3a and Supplementary Data 4 and **5**)  Supplementary Data 5
Genes (174): ABL1 AKT1 ALK APC AR ARID1A ARID1B ARID2 ASXL1 ATM ATR ATRX AURKA AXIN1 BAP1 BARD1 BCOR BLM BRAF BRCA1 BRCA2 BRD4 BRIP1 CARD11 CBL CCND2 CCNE1 CD79B CDK12 CDK8 CDKN1B CEBPA CHEK1 CHEK2 CIC CREBBP CRKL CSF1R CTNNB1 CUL3 DAXX DDR2 DICER1 DNMT3A DOT1L EGFR EP300 EPHA3 EPHA5 EPHB1 ERBB2 ERG ERRFI1 ETV1 FANCA FAT1 FBXW7 FGF19 FGFR1 FGFR2 FGFR3 FGFR4 FLCN FLT1 FLT3 FLT4 FOXP1 FUBP1 GATA1 GATA3 GLI1 GNAQ GNAS GSK3B HGF HNF1A IDH1 IGF1R IKBKE IKZF1 IL7R INHBA INPP4B IRF4 IRS2 JAK1 JAK2 KDM5A KDM5C KDM6A KDR KIT KMT2A KMT2C KMT2D KRAS MAP3K1 MCL1 MDM2 MDM4 MED12 MET MITF MLH1 MRE11 MSH6 MTOR MUTYH MYCL MYCN NF1 NF2 NFKBIA NKX2-1 NOTCH1 NOTCH2 NOTCH3 NRAS NSD1 NTRK1 NTRK2 NUP93 PALB2 PBRM1 PDGFRA PDGFRB PIK3CA PIK3CB PIK3R1 PIK3R2 PLCG2 PMS2 POLE PPP2R1A PREX2 PRKAR1A PRKN PTCH1 PTEN PTPN11 RAC1 RAD50 RARA RB1 RBM10 RET RICTOR RNF43 ROS1 RPTOR RUNX1 SDHB SDHC SETD2 SMAD2 SMAD3 SMAD4 SMARCA4 SMARCB1 SMO SOCS1 SPEN STAG2 STAT3 SYK TBX3 TET2 TNFAIP3 TNFRSF14 TOP1 TP53 TSC2 TSHR XPO1
